Paper: PMC12346812
Gene lists read by software from the paper's tables and supplementary files (Rummagene). Names were converted to human gene symbols, whatever the organism studied; row order is not kept.

Column: ijms-26-07101.nxml-Table_1-Gene_Symbol
Genes (12): TLR7 CYBB SLC15A4 CD40LG TLR8 TASL IL2RG OGT IRAK1 IL9R BTK CXCR3
